Paper: PMC11471606 (part 2 of 2)
Source: Rummagene, which extracts columns of genes from supplementary tables. Genes are given as human symbols even where the study used another organism, and not in the table's order.

Column: mmc2.xlsx-Macrophage-Unnamed_0
Genes (759): A2M, ABCA1, ABCG1, ABHD5, ABRACL, ACAT2, ACP2, ACP5, ACSL1, ACTN1, ADAM17, ADAM9, ADAMTS2, ADGRE1, ADGRE2, ADISSP, ADM, ADPRH, ADRB2, ADRM1, AGTRAP, AHR, AKIRIN2, AKNA, ALDH1A1, ALDH2, ALOX5AP, AMD1, ANKRD12, ANKRD13D, ANKRD28, ANKRD44, ANPEP, AOAH, AP1G1, AP2A2, APOBEC3A, APOC1, APOE, AQP9, ARHGAP18, ARID1B, ARID4A, ARID4B, ARID5A, ARID5B, ARIH1, ARL4A, ARL4C, ARL5B, ARL8A, ARL8B, ARRDC2, ARRDC3, ASGR1, ASPH, ATF3, ATF4, ATF5, ATG3, ATP13A3, ATP2B1, AUP1, AVPI1, AZIN1, B4GALT5, BABAM2, BAX, BBLN, BCAT1, BCL11A, BCL2A1, BCL2L1, BHLHE40, BHLHE41, BID, BIN2, BIRC3, BLOC1S6, BMP2K, BNIP3, BNIP3L, BPTF, BTBD19, BTG2, BZW1, C11orf21, C12orf57, C19orf38, C1QA, C1QB, C1QC, C1orf74, C2, CALU, CAMK1, CARD16, CARD19, CARD9, CASP1, CCDC152, CCDC59, CCDC69, CCDC85B, CCDC88C, CCL2, CCL3, CCL3L1, CCL4, CCL4L2, CCND1, CCR1, CD14, CD163, CD300E, CD300LF, CD37, CD38, CD40, CD48, CD52, CD59, CD69, CD79B, CD81, CD83, CD84, CD99, CDA, CDC42EP3, CDC50A, CDCP1, CDH23, CDKN1A, CDKN1C, CDKN2B, CDKN2D, CEBPA, CENPC, CERKL, CFP, CHD1, CHD2, CHMP1B, CHST2, CIMAP1B, CIRBP, CIRSR, CISD2, CKB, CKS2, CLEC10A, CLEC12A, CLEC4E, CLIC4, CLK1, COLEC12, COPRS, COQ7, CORO1A, COXFA4L3, CPPED1, CREBL2, CREG1, CREM, CRTAP, CSRNP1, CSRP1, CSTA, CTNNB1, CTSA, CTSL, CUTA, CX3CR1, CXCL2, CXCL3, CXCL8, CXCR4, CXXC5, CYB5A, CYC1, CYLD, CYP1B1, CYP27A1, CYRIA, CYSTM1, DAB2, DBF4, DBNDD2, DDIT3, DDIT4, DDX3X, DDX3Y, DEGS2, DENND4A, DHRS3, DNAAF1, DNAJB6, DNASE2, DNTTIP2, DOCK8, DPEP2, DRAM1, DRAP1, DUSP2, DUSP3, DYNLT3, EAF1, ECM1, EGR1, EGR3, EHD1, EHD4, EIF3F, EIF3G, EIF3L, EIF4A2, EIF4E, EIF4G3, ELF2, EMB, EMP1, ENG, ENPP4, EPB41L2, EPC1, EPSTI1, EREG, ERICH1, ERN1, ERO1A, ETF1, EVI2B, EVL, F13A1, FABP5, FAM107B, FAM110A, FAM133B, FAM174C, FAM20A, FAM20C, FBP1, FCAR, FCGR1A, FCGR2B, FCN1, FGD2, FGL2, FLOT1, FMNL1, FMNL2, FN1, FNDC3B, FOLR2, FOSB, FOXO3, FOXP1, FPR1, FPR3, FRAT2, FRMD4B, G0S2, GABARAPL1, GADD45B, GALM, GBP1, GBP3, GBP5, GGNBP2, GGTA1, GIMAP1, GIMAP7, GLMP, GLS, GLUL, GM2A, GNA15, GNG10, GNG2, GNPDA1, GPBAR1, GPNMB, GPR183, GPR37L1, GRK2, GSN, GYPC, H2AC19, HAVCR2, HBEGF, HCAR3, HCK, HERPUD1, HES4, HEXA, HEXB, HHEX, HIF1A, HK2, HOMER3, HRAS, HRH2, HSD17B4, HSPA1B, HSPB1, ICAM1, ICAM3, ID1, ID2, IDH1, IDI1, IER2, IER3, IER5, IER5L, IFFO2, IFI27, IFI6, IFIT2, IFITM1, IFRD1, IGFBP7, IGFLR1, IKZF1, IL10RA, IL13RA1, IL1B, IL1RN, IL6, IMP4, INPP5D, IRAK3, IRF1, IRS2, ITGA4, ITGAL, ITGAM, ITGAX, ITGB5, JAML, JARID2, JMJD1C, JMY, KCNMA1, KDM6B, KLF10, KLF7, KLF9, KRT10, LAMP2, LCP2, LDLR, LFNG, LGALS2, LGALS3BP, LGMN, LHFPL2, LILRA1, LILRA2, LILRA5, LILRB1, LILRB4, LILRB5, LIMD2, LITAF, LMNA, LMOD3, LNPEP, LRPAP1, LRRC25, LRRK2, LSM6, LSM7, LSP1, LTB, LUC7L3, LYL1, LYST, LYVE1, MAF, MAFF, MAN1A1, MAP2K3, MAP3K1, MAP3K2, MAP3K8, MAPK6, MAPKAPK2, MAPKAPK3, MARCKSL1, MARCO, MCFD2, MCMDC2, MDM4, ME1, MEF2D, MESD, MID1IP1, MIDEAS, MIS18BP1, MITF, MMP19, MNDA, MPEG1, MPP1, MRC1, MRPL17, MRPL23, MRPL54, MRPS24, MS4A4A, MS4A6A, MS4A7, MSH6, MSR1, MT1E, MT1X, MT2A, MXD1, MXD3, MYADM, MYLIP, MYO1F, MYO1G, N4BP2L2, NAAA, NAF1, NANS, NAP1L1, NAPRT, NASP, NBEAL1, NBPF14, NBPF26, NCAPH2, NCEH1, NCF1, NDUFA6, NFAT5, NFE2L2, NFIL3, NFKB1, NFKBIZ, NIBAN2, NICOL1, NINJ1, NKTR, NLRP3, NOAZFP, NOL4L, NOP53, NPL, NR1D2, NR1H3, NR4A1, NR4A2, NR4A3, NRAS, NRGN, NRP1, NRP2, NT5DC2, NUFIP2, NUP214, NUPR1, NXF1, NXT1, OASL, OAZ2, OGG1, OPTN, OR2B11, OSER1, OSGIN2, OTUD1, P2RX4, P2RY13, P4HA1, PABPC4, PAG1, PAPSS2, PAQR3, PCBD1, PCF11, PDE4B, PDGFRB, PDIA3, PECAM1, PELI1, PFKFB3, PFKP, PGP, PHACTR1, PHF19, PHLDA1, PILRA, PIM1, PIM3, PKN1, PLA2G15, PLAAT3, PLAC8, PLAGL2, PLAUR, PLD3, PLD4, PLEKHG2, PLGRKT, PLIN2, PLK3, PLPP3, PLSCR1, PLTP, PMAIP1, PNPLA8, PNRC2, POLE4, POLR1D, POLR1F, POU2F2, PPDPF, PPIF, PPM1F, PPP1R15A, PPP1R15B, PPP2CB, PQBP1, PRAM1, PRDM1, PRDX3, PRELID1, PRKAG2, PRKCB, PRNP, PTAFR, PTGER2, PTGER4, PTGS2, PTMS, PTP4A3, PTPN6, PTPRC, PTPRE, PTPRJ, PTTG1IP, PTX3, RAB11FIP1, RAB13, RAB20, RAB24, RAB8B, RAC2, RANBP2, RAP1GAP2, RAP2C, RASGEF1B, RASSF5, RBBP6, RC3H1, RCOR1, RDX, RELB, RETN, RGCC, RGS1, RGS11, RGS18, RGS2, RHOB, RHOBTB3, RHOH, RILPL2, RIN3, RIPK2, RIPOR2, RIT1, RNASE1, RNASE6, RNASEH2C, RNF114, RNF145, RNMT, RPL22L1, RPSA2, RRAGD, RSRC2, RSRP1, RUNX3, RXRA, RYBP, S100A12, S1PR4, SAMSN1, SAP30, SAR1A, SAV1, SBDS, SCAND1, SCCPDH, SCD, SCLT1, SDC3, SDHB, SEC22B, SEC62, SECTM1, SELENOP, SERPINA1, SERPINB9, SERPING1, SERTAD1, SF3B5, SFXN3, SGK1, SH3BP2, SH3BP5, SHTN1, SIGIRR, SIGLEC1, SIGLEC10, SIRPA, SKIL, SLAMF8, SLC16A6, SLC25A19, SLC25A33, SLC25A37, SLC29A1, SLC29A4, SLC2A3, SLC2A5, SLC39A8, SLC3A2, SLC44A2, SLC7A5, SLC7A8, SLCO2B1, SLU7, SMAD7, SMAP2, SMDT1, SMPDL3A, SNRPA1, SNX24, SOAT1, SOCS3, SOX4, SP110, SPATS2L, SPN, SPP1, SQOR, SRA1, SSH2, STAB1, STAU1, STK17B, STOM, STX11, STXBP2, SURF4, SVIL, SYF2, SYTL1, SYVN1, TACC1, TAF1D, TAGAP, TAMALIN, TANK, TBC1D10C, TBC1D2, TBK1, TCEAL9, TCF7L2, TCN2, TESC, TET2, TGM2, THAP2, THBD, TIPARP, TLE3, TLE4, TLNRD1, TMED7, TMEM107, TMEM138, TMEM154, TMEM176B, TMEM37, TMEM51, TMEM79, TMIGD3, TMPO, TNF, TNFAIP2, TNFAIP3, TNFAIP6, TNFSF10, TNFSF13, TNRC18, TNS1, TOB1, TOMM20, TOP1, TPM4, TRAF3IP3, TREM1, TREM2, TRIB1, TSC22D2, TSPAN4, TUBA1C, TUBB4B, TUFM, TWF1, TXN, TXNIP, UBALD2, UBE2D1, UBE2L6, UBE2S, UGCG, UNC119, UPP1, USP12, USP15, UTRN, VAT1, VDAC2, VEGFA, VEGFB, VKORC1, VSIG4, VSIR, WBP11, WDR74, WTAP, XBP1, YBX3, YME1L1, YPEL5, YTHDC1, YTHDF3, ZBTB11, ZBTB43, ZBTB7A, ZCCHC2, ZDHHC20, ZFPM1, ZNF267, ZNF281, ZNF395, ZNF703, ZNFX1, ZNRD2, ZYX

Column: mmc2.xlsx-Monocytes-Unnamed_0
Genes (610): ABCA1, ABCG1, ABHD12, ABHD5, ACSL1, ACSL3, ADAM9, ADM, AFF4, AGFG1, AHR, AKNA, ALCAM, ALOX5AP, AMD1, ANKRD13D, ANKRD22, ANKRD28, ANKRD44, ANPEP, AOAH, AP1G1, AP1S2, APOBEC3A, AQP9, AREG, ARHGAP18, ARID4A, ARID5A, ARID5B, ARIH1, ARL4A, ARL5B, ARRDC2, ARRDC3, ASPH, ATF3, ATF4, ATF5, ATM, ATOX1, ATP13A3, ATP1B3, ATP2B1, ATRX, AZIN1, B3GNT5, B4GALT1, B4GALT5, BABAM2, BAX, BCL10, BCL2A1, BCL3, BCL7B, BHLHE40, BIRC2, BIRC3, BLOC1S6, BNIP3, BPTF, BTG2, C1orf122, C1orf74, C3AR1, CALHM6, CARD19, CAT, CCDC51, CCDC59, CCDC71L, CCL2, CCL3, CCL3L1, CCL4, CCL4L2, CCL5, CCL7, CCPG1, CCR1, CD151, CD1D, CD300LB, CD33, CD36, CD40, CD69, CD81, CD82, CD83, CD84, CD9, CDCP1, CDKN1A, CDKN2D, CEBPA, CFP, CHD1, CHD2, CHMP1B, CIAO2B, CIMIP2A, CIRSR, CLEC10A, CLEC2B, CLEC5A, CLK1, COQ7, CORO1A, COX19, COXFA4L3, CPPED1, CREBRF, CREM, CSF3R, CSRNP1, CSTA, CTSL, CWC25, CX3CR1, CXCL16, CXCL2, CXCL3, CXCL8, CXCR4, CXXC5, CYLD, CYSTM1, DAB2, DCP1A, DDAH2, DDIT3, DDIT4, DDX17, DDX60L, DENND3, DHRS3, DNAJB1, DNTTIP2, DOCK8, DOT1L, DRAM1, DSE, DUSP10, DUSP2, DUSP5, EAF1, EFNA2, EGR1, EGR2, EHD1, EHD4, EIF2S3, EIF3E, EIF3L, EIF4E, ELF2, ELL2, ELOC, EMD, EML4, EMP1, ENG, EPSTI1, EREG, ERO1A, ERP29, ETF1, ETS2, ETV3, EZR, FABP5, FAM107B, FAM133B, FAM162A, FAM177A1, FAM20A, FAM20C, FBP1, FBXL5, FBXO16, FCAR, FCGR1A, FCGR2B, FCGR3A, FDX1, FES, FFAR2, FGL2, FLI1, FLNB, FLOT1, FLT1, FN1, FNDC3B, FNIP2, FOSB, FOSL2, FOXO1, FOXO3, FRAT2, FYB1, G0S2, GABARAPL1, GADD45A, GADD45B, GADD45G, GBP1, GBP2, GBP4, GBP5, GCA, GCH1, GDI2, GIMAP1, GIMAP4, GIMAP7, GIMAP8, GK, GLS, GNA13, GNA15, GOLGB1, GPNMB, GPR183, GPRIN3, GRK2, GSN, GTF2B, H2AC25, HAVCR2, HBEGF, HBP1, HCAR2, HCAR3, HECA, HES1, HIC1, HIF1A, HILPDA, HIPK1, HK2, HMGA1, HMOX1, HPSE, HSPA1A, HSPB1, HUS1, ICAM1, ICAM3, ID1, ID2, IDI1, IER2, IER3, IER5L, IFI6, IFITM1, IFITM10, IFITM3, IFRD1, IL17RA, IL1B, IL1RN, IL2RG, IL3RA, INSIG1, IQCN, IRAK1, IRAK2, IRF7, IRF9, IRGQ, ISG15, ISYNA1, ITGA4, ITGAL, ITGB1, JAML, JARID2, JMJD6, JOSD1, KBTBD8, KCNE3, KDM6B, KLF10, KLF3, KLF9, LAIR1, LAP3, LAT2, LCOR, LDLR, LGALS2, LHFPL2, LILRB4, LIMD2, LMNA, LMOD3, LRRFIP2, LRRK2, LTA4H, LUC7L3, LY6E, LY86, LYST, MAF, MAFB, MAFF, MAFG, MAN1A1, MAP1LC3B2, MAP3K8, MAP4K3, MAPK6, MAPKAPK2, MARCHF1, MARCO, MCMDC2, MCOLN1, MCRIP1, MED11, MED29, MEF2C, MEGF9, METRNL, MID1IP1, MIDEAS, MIS18BP1, MLXIPL, MMP19, MNDA, MPEG1, MPP1, MRC1, MRPL54, MRPS6, MS4A4A, MSR1, MSRB1, MT1X, MT2A, MTHFR, MTHFS, MTO1, MTSS1, MXD1, MYCBP2, MYLIP, MYO1F, MYOF, NAAA, NAF1, NAGK, NAPA, NAPRT, NASP, NBEAL1, NBPF26, NCOA4, NDRG1, NECTIN2, NEDD9, NEU1, NFAT5, NFE2L2, NFIL3, NFKB1, NFKBIB, NHSL2, NIBAN2, NINJ1, NLRP3, NME1, NR1D2, NR4A2, NRAS, NRIP1, NUFIP2, NUP214, NUTF2, NXF1, NXT1, OLR1, OR2B11, OSER1, OSM, P2RX4, P2RX7, P4HA1, PAPSS2, PCBD1, PDE4B, PDE4C, PDGFRB, PELI1, PFDN1, PFKFB3, PHACTR1, PHC2, PHLDA1, PHLDA2, PIK3R1, PIK3R5, PIM1, PIM3, PLAAT4, PLBD1, PLEKHG2, PLEKHM2, PLIN2, PLK3, PLSCR1, PMAIP1, PNPLA8, POLR1F, POU2F2, PPARG, PPIF, PPP1R14B, PPP1R15B, PPP4R3A, PRAM1, PRDM1, PRDM2, PRKCB, PRMT9, PROK2, PRR7, PSME2, PTGER2, PTGER4, PTGS2, PTMS, PTPN1, PTPN7, PTPRJ, PTX3, PURB, RAB13, RAB20, RAB27A, RALGDS, RANBP2, RAP1B, RARA, RASGEF1B, RASSF2, RASSF4, RB1CC1, RBM8A, RCSD1, RELB, RELT, RETN, RFLNB, RFX2, RGCC, RGS1, RGS18, RGS2, RHEB, RHOBTB3, RHOC, RIOK3, RIPK2, RIPOR2, RLF, RLIM, RNASE1, RNASE2, RNF139, RNF144B, RNF145, RNMT, RRAS, RSRC2, RUNX1, RUNX3, RYBP, S100A12, S1PR4, SAMSN1, SBDS, SCARB2, SDC2, SDC4, SDF2L1, SEC22B, SELENOK, SELENOW, SEMA6B, SERPINB2, SERPING1, SERTAD1, SERTAD2, SESN2, SGK1, SH3BP5, SKI, SKIL, SLA, SLC16A6, SLC20A1, SLC25A37, SLC29A4, SLC2A3, SLC39A8, SLC3A2, SLC43A3, SLC7A5, SLCO4A1, SMAD3, SMAD7, SMIM3, SNAI1, SNN, SNX27, SNX8, SNX9, SOCS3, SORL1, SPAG9, SPP1, SPTY2D1, SQLE, SRA1, STAT1, STK17A, STOM, STX4, STXBP2, SUPT5H, SYNJ2, SYVN1, TAGAP, TAMALIN, TBK1, TBL2, TES, TFRC, TGIF1, TGM2, THBD, THBS1, TIPARP, TLE3, TLNRD1, TMEM107, TMEM154, TMEM158, TMEM176A, TMEM238, TMEM51, TMEM70, TNF, TNFAIP3, TNFAIP6, TNFSF10, TNIP1, TNRC18, TNRC6B, TNS1, TOM1, TP53INP2, TPM4, TRAF3IP3, TRIB1, TRMT6, TRPM2, TSC22D2, TUBA1C, TUBB, TUBB4B, UBALD2, UFD1, UPP1, USP12, VAMP5, VDAC1, VEGFA, VEGFB, VKORC1, VPS37B, VSIG4, VSIR, WARS1, WDFY1, WTAP, XBP1, YTHDF3, ZBTB21, ZBTB43, ZC3H12A, ZCCHC2, ZFAND2A, ZFAND3, ZFHX3, ZFP91, ZFPM1, ZFYVE16, ZMIZ1, ZNF165, ZNF267, ZNF331, ZNF394, ZNF395, ZNF487, ZNF791, ZNFX1

Column: mmc2.xlsx-NK-Unnamed_0
Genes (439): A2M, ABCG1, ABI3, ACAP1, AHI1, AKIRIN2, AKR1C3, AMD1, ANKRD28, ANXA5, ANXA6, APOBEC3G, APOL6, AREG, ARID5B, ARIH1, ARL4A, ARRDC2, ARRDC3, ATF3, ATF4, ATG2A, ATM, ATP2B1, ATP6V1C2, ATP8A1, AZIN1, B3GNT7, B4GALT1, BACH1, BCL2L11, BCL3, BCLAF1, BHLHE40, BIRC2, BIRC3, BNIP3L, BTG2, BTG3, BUB3, C1orf162, C1orf74, CAMLG, CAPN12, CARD19, CBLB, CBX4, CCDC186, CCDC51, CCDC59, CCL3, CCL3L1, CCL4L2, CCL5, CCND3, CCNK, CD160, CD2, CD300A, CD44, CD55, CD69, CD83, CD96, CDK17, CDKN2AIP, CDV3, CEBPB, CEBPZ, CEMIP2, CENATAC, CFAP20, CHD1, CHI3L2, CHMP1B, CHORDC1, CHPT1, CHST2, CIMIP2A, CIRSR, CKLF, CKS2, CLDND1, CLEC2B, CMC2, CNBD2, CNN2, CNOT1, COQ10B, CORO1A, COTL1, CREBRF, CREM, CSRNP1, CTPS1, CX3CR1, CXCR4, CXXC5, CYTIP, DBF4, DDIT3, DDIT4, DDX21, DDX3Y, DENND2D, DENND3, DIPK1B, DIPK2A, DNAAF2, DNAJA1, DNAJB1, DNAJB6, DNAJB9, DNAJC17, DOCK5, DUSP10, DUSP2, DUSP21, DUSP5, DUSP8, DYNLL2, DYNLT1, EHD4, EIF4A3, EIF4G2, ELF1, ELL2, EMB, EML4, ENC1, EPC1, EPS15, ERO1A, ETF1, EVA1B, EZH2, EZR, F2R, FAM133B, FCER1G, FGFBP2, FGR, FHIP2A, FHL3, FOSB, FOXN3, FRG1, FSCN3, FXR1, FXYD5, GABARAPL1, GADD45A, GADD45B, GATA3, GCHFR, GIMAP1, GIMAP4, GIMAP7, GLS, GNA13, GNG2, GOLGA8A, GOLGB1, GOLIM4, GPR171, GPRIN3, GRK6, GTF2B, GTF3C1, GZMH, GZMK, H1-10, H1-2, H2AC19, H2AC20, H2AJ, H2AX, H4C3, HAPSTR1, HAUS3, HERPUD1, HIF1A, HIGD2A, HIPK1, HMGB2, HSPH1, ICAM2, IDH2, IDI1, IER5, IER5L, IFFO2, IFIT2, IFNG, IFRD1, IL18RAP, INSIG1, IRF2BP2, IRF4, ISCA1, ISG20, IST1, ITGA4, ITGB1, ITPRIP, JAK3, JMJD6, JMY, JOSD1, KANSL2, KBTBD2, KDM2A, KDM6B, KIR2DL4, KLF10, KLF9, KLRC1, KLRC3, KLRF1, KLRG1, KLRK1, KMT2D, LAIR2, LDLR, LEPROTL1, LGALS3, LMAN1, LMNA, LMNB1, LMOD3, MAP3K8, MAPK1IP1L, MAPRE2, MARCKSL1, MCMDC2, METRNL, MIDEAS, MIDN, MKNK2, MMACHC, MPG, MPST, MRFAP1, MRPL10, MT1E, MT2A, MXD1, MYADM, MYBL1, MYLIP, MYO1F, MYOM2, NAP1L1, NASP, NBEAL1, NEDD9, NFKB1, NFKBIA, NFKBIZ, NIBAN1, NOCT, NPRL3, NR1D2, NR4A2, NR4A3, NRBF2, NSA2, NUFIP2, NXF1, NXT1, OASL, OAT, OCIAD2, ODC1, OSER1, OTULIN, PCNA, PDE4D, PDGFRB, PIK3IP1, PIK3R1, PILRB, PIM3, PKM, PLAAT2, PLAAT3, PLAC8, PLEK, PLEKHA2, PLEKHF1, PLIN2, PLP2, PMAIP1, PMF1, POLR2A, PPA1, PPP1R14B, PPP1R15A, PPP1R15B, PPP1R2, PPP4R3A, PRDM1, PRDM2, PRDX1, PRDX6, PRICKLE3, PRKX, PRR29, PRXL2C, PTGDS, PTGER4, PTMS, PTP4A1, PTPN6, PZP, RAB1A, RAB3A, RAB5IF, RAB8B, RABAC1, RABGGTB, RAPGEF1, RASGEF1B, RBM38, RBPJ, REEP5, REL, RELB, RGCC, RGS1, RGS10, RGS11, RGS2, RHOC, RHOH, RIPOR2, RLF, RNF145, RNF19A, RNMT, RSRC2, SAMD3, SAMSN1, SAP30, SBDS, SERINC1, SERTAD1, SERTAD3, SETD2, SH2D2A, SH3BP5, SIK3, SIRAL2, SKI, SKIL, SLA2, SLC29A4, SLC2A1, SLC38A1, SLC3A2, SLC7A5, SMAD7, SMDT1, SMPD4, SNRPA1, SNW1, SOCS3, SPN, SPON2, SPTY2D1, SQSTM1, SRI, STARD7, STAT3, STK16, STRAP, SUMO1, SYAP1, SYNGR1, SYTL1, SYTL3, SYVN1, TAGAP, TAMALIN, TAX1BP1, TBC1D10C, TC2N, TENT4B, TENT5C, TIPARP, TLE4, TMEM14B, TMEM14C, TNF, TNFAIP3, TNFRSF1A, TNRC18, TOB1, TOB2, TOMM20, TPST2, TRA2B, TRAF3IP3, TSC22D2, TSC22D3, TSPAN3, TUBA1A, TUBA1B, TUBA1C, TUBA4A, TUBB4B, TXN, UBALD2, UBE2B, UBE2S, UBL3, UCP2, UGCG, VDAC2, WBP11, WDR47, WHAMM, WIPF1, YBX3, YPEL5, YTHDC1, YTHDF3, ZAP70, ZBP1, ZBTB1, ZBTB10, ZC3H12A, ZC3H15, ZFAND2A, ZFAND5, ZFP36, ZNF331, ZNF644, ZNF683

Column: mmc2.xlsx-Naive_CD4_T-Unnamed_0
Genes (171): ABCG1, ADGRE5, AHNAK, AMD1, ANXA2, ANXA5, AP3M2, AREG, ARHGDIA, ARIH1, ARL4A, ARRDC2, ATF4, BCAS2, BRD2, C1orf74, CCDC51, CCDC59, CCL3, CD27, CD55, CD81, CDKN1B, CEBPB, CEBPZ, CEMIP2, CFAP20, CHD1, CHMP1B, CIAO2B, CIB1, CIRSR, CLEC2B, CLIC1, CNOT6L, COMMD1, CREM, CRYBG1, CXCL8, CYTIP, DBF4, DCTN6, DDIT3, DDIT4, DEGS2, DENND4C, DNAJB1, DUSP2, DYNLT1, EID1, EML4, EMP3, EVL, EZR, FAM133B, FKBP11, FOSB, GADD45B, GIMAP1, GIMAP4, GPR171, GPR183, GPRIN3, GSPT1, GTF2B, H1-2, HIF1A, HIPK1, HSPA5, ID2, IER5, IL2RG, IRS2, ISG20, ITPKB, KLF9, LMOD3, LYZ, MAF, MAPK8IP3, MIDN, MRFAP1, MSN, MT2A, MYLIP, NAF1, NASP, NBEAL1, NDUFB8, NFKBIA, NOSIP, NRBF2, NUFIP2, OSER1, PCSK7, PDGFRB, PELI1, PIK3R1, PIM1, PLP2, PMF1, PPP1CB, PPP1R15B, PRDM1, PRICKLE3, PTGER4, RAB3A, RASGEF1B, RBBP6, RBM38, RGS1, RHOG, RIPOR2, RNF145, RNF19A, RSBN1, RSRC2, S100A10, SAMSN1, SAT1, SBDS, SDCBP, SELENOK, SERTAD1, SFXN1, SGK1, SIRAL2, SMAD7, SMPD4, SNRPA1, SNX9, SOCS1, SOCS3, SPOCK2, SPTY2D1, SRGN, STAT3, SURF4, SYAP1, SYNE2, SYTL3, SYVN1, TAGAP, TBC1D10C, TENT5C, TFAM, TIMP1, TMEM238, TNFAIP3, TNRC18, TP53INP1, TPI1, TRA2B, TRAF3IP3, TRMT10C, TUBB4B, U2SURP, UBE2B, VDAC1, VMP1, WDR38, WHAMM, YPEL5, YTHDC1, YWHAB, ZBTB1, ZBTB10, ZEB1, ZFAND2A, ZNF326, ZNF791

Column: mmc2.xlsx-Naive_CD8_T-Unnamed_0
Genes (423): A2M, ABCG1, ACSL3, ADGRE5, AGPAT5, AHNAK, AMD1, ANXA5, AP3M2, AREG, ARID5A, ARID5B, ARIH1, ARL4A, ARL6IP1, ARRDC2, ARRDC3, ATF4, ATG2A, ATP2B1, ATP8A1, ATXN1, BAZ1A, BCAS2, BCL10, BCL2L11, BCL7B, BCLAF1, BHLHE40, BICDL1, BIRC2, BIRC3, BNIP3L, BRD2, BTG3, BUD31, C12orf75, C1orf52, C1orf74, CAMLG, CBLB, CCDC186, CCDC51, CCDC59, CCL3, CCL4, CCR7, CD5, CD55, CD69, CD83, CD96, CDKN1B, CDV3, CEBPB, CEBPZ, CEMIP2, CENPC, CFAP20, CHD1, CHD2, CHMP1B, CIB1, CIMIP2A, CIRSR, CKS2, CLEC2B, CLIC1, CLK1, CLTB, CNOT1, CNOT6L, COMMD2, COPS2, COTL1, CREM, CSRNP1, CTBS, CTLA4, CTSW, CXCR4, CYTIP, DBF4, DCTN6, DDIT3, DDIT4, DDX21, DDX3Y, DENND4C, DERL2, DNAJA1, DNAJB1, DNAJB6, DNAJB9, DNTTIP2, DPH1, DUSP2, DUSP8, DYNLL2, DYNLT1, DYRK1A, EAPP, EID1, EIF1B, EIF4A3, EIF4G2, ELF1, ELL2, ELOC, EML4, EPC1, EPS15, EXOSC6, EZR, FABP5, FAM133B, FAM177A1, FBXO32, FBXO33, FBXO7, FOSB, FXR1, G3BP2, GABARAPL1, GADD45A, GADD45B, GIMAP1, GIMAP7, GNG2, GPCPD1, GPR183, GPRIN3, GSPT1, GTF2B, GZMB, GZMH, H1-10, H1-2, H2AX, H2AZ2, H3-3A, H4C14, H4C3, HAPSTR1, HAUS3, HBP1, HBS1L, HEBP2, HECA, HERPUD1, HERPUD2, HIF1A, HIPK1, HMGB2, HNRNPH3, HSPA5, HSPH1, ICOS, IDI1, IDS, IER2, IER5, IER5L, IFRD1, IL6ST, IRF2BP2, IRS2, ISCA1, IST1, ITGA4, ITPKB, JAML, JMJD1C, JMJD6, JMY, JOSD1, JPT1, KANSL2, KBTBD2, KDM2A, KDM6B, KIF20B, KLF10, KLF3, KLF9, KLRB1, KLRG1, KPNA2, KRR1, LAMTOR5, LEF1, LEPROTL1, LGALS1, LLPH, LMNA, LMOD3, LPIN2, LYST, MALT1, MAP3K2, MAP3K8, MAPK1IP1L, MAPK8IP3, MAPKAPK2, MARCKSL1, MCMDC2, MED30, METAP2, METRNL, MIDEAS, MIDN, MKNK2, MPC2, MRFAP1, MRPL10, MRPL47, MRPL54, MT2A, MTO1, MTPN, MYADM, MYLIP, MYO1F, NAF1, NAMPT, NASP, NBEAL1, NCR3, NEU1, NFKB1, NFKBIA, NFKBIZ, NOP58, NOSIP, NR1D2, NR4A2, NR4A3, NRBF2, NSD3, NSMCE3, NUFIP2, NUP58, NXT1, ODC1, OPTN, OSER1, OTULIN, OVCA2, PABPC4, PCGF5, PCNA, PDCL3, PDE3B, PDE4B, PDE4D, PDGFRB, PELI1, PFDN2, PHACTR2, PHF3, PIK3IP1, PIK3R1, PIM3, PLAAT2, PLEKHA2, PLIN2, PLP2, PMAIP1, PMF1, PNPLA8, POLR1F, POLR2A, POMP, PPP1CB, PPP1R15A, PPP1R15B, PPP2R2D, PRDM2, PRICKLE3, PRP4K, PRR5, PTCD1, PTGER4, PTP4A1, PTPN7, PZP, RAB14, RAB2A, RAB3A, RAD21, RANBP2, RAP2C, RASGEF1B, RB1CC1, RBBP6, RBM34, RBM38, RBM8A, REL, RELB, RFC1, RGCC, RGPD5, RGS1, RGS11, RGS2, RHOG, RHOH, RIOK3, RIPOR2, RLF, RNF125, RNF145, RNF19A, RNF7, RNMT, RP9, RPF1, RSBN1, RSRC2, RUNX3, SAMSN1, SBDS, SCAND1, SDCBP, SELENOK, SERINC1, SERTAD1, SFXN1, SGK1, SIRAL2, SIRT1, SKI, SLC25A36, SLC29A4, SLC38A2, SLC4A10, SLC71A1, SLC7A5, SLU7, SMAD7, SMAP2, SMARCA5, SMCHD1, SMPD4, SNN, SNRPA1, SNRPD1, SNW1, SNX9, SOCS1, SOCS3, SPTY2D1, SRGN, STAT3, STK16, SURF4, SYAP1, SYTL3, SYVN1, TAGAP, TAMALIN, TANK, TBC1D15, TENT4B, TENT5C, TFAM, TIPARP, TLE4, TMEM167B, TMEM238, TMF1, TNFAIP3, TNFRSF1B, TNRC18, TOB2, TOP1, TOPORS, TRA2A, TRA2B, TRAF3IP3, TRIM72, TRMT10C, TUBA1A, TUBA1B, TUBA1C, TUBA4A, TUBB4B, U2SURP, UBALD2, UBE2B, UBE2S, UGCG, UQCRFS1, USP16, USP36, VDAC2, VMP1, WAC, WBP11, WDR38, WHAMM, WIPF1, WSB1, WTAP, YBX3, YIPF5, YPEL5, YTHDC1, ZBTB1, ZBTB10, ZC3H12A, ZC3H15, ZEB2, ZFAND2A, ZFAND5, ZFC3H1, ZNF165, ZNF331, ZNF430, ZNF451, ZNF644, ZNF791

Column: mmc2.xlsx-Treg-Unnamed_0
Genes (688): ABCG1, ABHD17A, ABI1, ABT1, ACAA1, ACOT9, ACP1, ADI1, AGPAT5, AHR, AKNA, AMD1, ANKRD39, ANP32A, ANP32E, ANXA5, AP2S1, APH1A, AQP3, AREG, ARF1, ARF5, ARHGDIA, ARID5B, ARIH1, ARL4A, ARL6IP1, ARLN, ARPC5, ARPC5L, ARPP19, ARRDC2, ATF4, ATG2A, ATP13A3, ATP5F1B, ATP5F1C, ATP5MF, ATP6AP2, ATP6V0B, ATP6V0C, ATP6V1C2, ATP6V1F, ATP8A1, ATRAID, ATXN1, ATXN7, AURKAIP1, BABAM2, BACH1, BAX, BCAP31, BCAS2, BCL10, BCL2L11, BCL3, BCL6, BCL7B, BICDL1, BLOC1S1, BLOC1S6, BORCS5, BRI3, BTG3, BUB3, C12orf57, C18orf32, C19orf53, CACYBP, CALM3, CAMLG, CAPNS1, CAPZA2, CAPZB, CASP4, CASP8, CBLB, CCDC12, CCDC167, CCDC50, CCDC51, CCDC59, CCNG2, CCT3, CD27, CD38, CD4, CD5, CD55, CD59, CD69, CD7, CD79B, CD81, CD96, CDKN1B, CDS2, CEBPZ, CEMIP2, CFAP20, CHCHD5, CHD1, CHMP1B, CHMP2B, CHMP5, CHRAC1, CIAO2B, CIMIP2A, CISD2, CITED2, CKLF, CKS2, CLDND1, CLEC2B, CLPP, CLTB, CMTM6, CMTM7, CNBD2, CNIH1, CNN2, CNP, CNST, COMMD1, COMMD4, COMT, COPA, COPB1, COPE, COPS2, COPS3, COPZ1, COX14, COX7A2L, CPSF6, CREM, CRTC3, CSGALNACT2, CSK, CSNK2B, CSRNP1, CTBS, CTLA4, CTNNB1, CTSC, CTSS, CUL3, CXCR3, CXCR4, CYTIP, DBF4, DBNL, DCTN3, DCTN6, DDA1, DDIT3, DDIT4, DDOST, DDRGK1, DEDD2, DENND4C, DERL1, DESI1, DIP2A, DIPK1B, DLEC1, DNAJA1, DNAJB6, DNAJB9, DNAJC1, DNAJC8, DNAJC9, DNPH1, DPH1, DPY30, DRAP1, DUSP2, DUSP4, DYNLRB1, DYNLT1, EAPP, EFHD2, EGR1, EID1, EIF3I, EIF4E2, EIF4E3, EIF4G2, ELL2, EMB, EMC3, EMC7, EMD, EPS15, EPSTI1, ERH, ERO1A, ERP44, ETHE1, EVA1B, EVI2A, F5, FAM177A1, FANK1, FAS, FBXL18, FBXO7, FCMR, FDX1, FHIP2A, FKBP1A, FLNB, FNIP1, FOS, FOSB, FOSL2, FRG1, FRMD4B, FSCN3, FURIN, GABARAP, GABARAPL1, GABPB1, GBP2, GBP4, GBP5, GCC1, GGT1, GHITM, GID8, GIMAP7, GLIPR1, GLRX, GNA13, GNB2, GNG5, GPCPD1, GPR171, GPR183, GPRIN3, GPX1, GSPT1, GTF2B, GTF3C6, GUK1, GYPC, H1-10, H1-2, H2AJ, H2AX, H2AZ2, H4C14, HADHB, HAPLN3, HAUS3, HDAC1, HDIP1, HEBP2, HECA, HERC5, HIF1A, HM13, HNRNPA3, HNRNPD, HNRNPR, HTATIP2, ICA1, ICOS, ID2, IDH2, IDI1, IER2, IER3IP1, IER5, IFI6, IFRD1, IFT25, IL12RB2, IL2RB, IL6R, IL6ST, IL7R, INTS6, IPCEF1, IQGAP2, IRF2BP2, IRS2, ISCA1, ISG15, ISOC1, ISY1, ITGA4, ITGAE, ITM2A, JMY, JOSD1, JUN, KIF5B, KLF3, LAMP2, LAMTOR1, LAMTOR5, LAPTM4A, LAX1, LDHA, LGALS3, LIMS1, LLPH, LMAN1, LMAN2, LMNA, LMOD3, LPAR6, LRPAP1, LRRC32, LSM1, LSM3, LUZP1, LY6E, LY96, LYAR, LYPLA1, LYST, MACROH2A1, MAGEH1, MAGOH, MAL, MAP1LC3B, MAP2K2, MAP2K3, MAP3K12, MAP3K8, MAPRE1, MAPRE2, MARCKSL1, MASTL, MBD2, MCMDC2, MED4, MED6, METTL9, MICOS10, MIDN, MIEN1, MNT, MPC2, MPG, MPHOSPH10, MRFAP1, MRPL10, MRPL28, MRPL37, MRPL51, MRPS18C, MRPS24, MRPS6, MSI2, MSN, MT2A, MTPN, MTRFR, MVP, MX1, MXD4, N4BP2L1, NAA50, NAPG, NBEAL1, NCF4, NCOA2, NDUFA12, NDUFA2, NDUFAB1, NDUFS3, NDUFV2, NECAP2, NEDD8, NFE2L2, NFKBIA, NFU1, NOP10, NOP56, NPC2, NPDC1, NPRL3, NR4A1, NR4A2, NRBF2, NSMCE3, NT5C3A, NTAN1, NUDCD2, NUFIP1, NUFIP2, NXT1, OAT, OSBPL8, OSER1, OSTF1, OVCA2, P2RY10, PACS1, PAK2, PAPOLA, PARP1, PBXIP1, PCF11, PCIF1, PCNA, PDCL3, PDE4B, PDGFRB, PDHB, PDIA3, PDIA6, PDXDC1, PDXK, PEF1, PELI1, PERP, PFDN2, PFDN4, PHACTR2, PHF11, PIK3R1, PIM3, PLAAT4, PLAC8, PLEKHB2, PLIN2, PMAIP1, PMF1, POLD4, POLR1F, POLR2E, POLR2J, POMP, POU2F2, PPHLN1, PPIB, PPP1CA, PPP1R15A, PPP1R15B, PPP1R2, PPP2CA, PPP2R2D, PPP4C, PRDX6, PRELID3B, PREX1, PRMT2, PRPF18, PSAP, PSMA1, PSMA3, PSMA4, PSMB2, PSMB3, PSMB4, PSMB6, PSMB7, PSMC4, PSMC6, PSMD7, PSMD8, PSMD9, PSME2, PTP4A1, PTPMT1, PTPN22, PTPRJ, PTRHD1, PVRIG, PXN, RAB11B, RAB3A, RAB5A, RAB5C, RAB5IF, RAB8B, RABAC1, RAC1, RAD23B, RAD9A, RAP2C, RAPGEF6, RASGEF1B, RASSF5, RBBP6, RBM34, RBM38, RBM7, RBM8A, REEP5, REL, RELB, RER1, RGCC, RGS1, RGS10, RGS2, RHBDD2, RHOG, RIPOR2, RLF, RNASEH2C, RNF114, RNF166, RNF167, RNF19A, RNF7, RPIA, RPS27L, RSBN1, RTF2, RUVBL1, RYBP, SAMSN1, SATB1, SBDS, SCAND1, SDCBP, SEC14L1, SEC61B, SEC62, SELENOK, SELENOM, SELENOT, SELENOW, SELL, SELPLG, SEPTIN9, SERPINB1, SERPINB9, SERTAD1, SESN3, SETD2, SETD7, SF3B6, SFT2D1, SFXN1, SGTB, SH2D1A, SH2D2A, SH3BGRL, SH3GLB1, SIRAL2, SLA2, SLC25A5, SLC29A4, SLC38A2, SLC3A2, SLC5A3, SLC7A5, SLFN5, SLIRP, SLX1B, SMAD7, SMAP2, SMPD4, SNRPA1, SNRPD3, SNX22, SNX29, SNX3, SNX6, SNX9, SOCS3, SOD2, SPAG7, SPATS2L, SPCS2, SPOCK2, SQOR, SRI, SRSF8, SSBP4, SSR3, STAG3, STAT3, STING1, STK17A, STOML2, STRAP, STX11, SUMO1, SUPT5H, SUPV3L1, SURF4, SYAP1, SYTL3, SYVN1, TACC1, TADA3, TAF10, TAGLN2, TALDO1, TAX1BP1, TBC1D10C, TBC1D15, TBCA, TCEA1, TENT5C, THUMPD3, TIGIT, TIPARP, TKT, TLE4, TMEM167A, TMEM179B, TMEM223, TMEM238, TMEM258, TMEM50A, TNFAIP3, TNFRSF14, TNFRSF1B, TNIK, TNIP2, TNRC18, TOB2, TOR1AIP2, TP53INP1, TPI1, TPM4, TPP1, TRA2B, TRABD, TRADD, TRAF3IP3, TRAPPC1, TRAPPC5, TRIM59, TRMT10C, TSN, TUBA1A, TUBA1B, TUBA1C, TUBA4A, TUBB4B, TXLNG, TXN, TXN2, TXNDC12, U2AF1, UBA6, UBALD2, UBE2E3, UBE2J1, UBE2L6, UBR2, UBXN1, UCP2, UFC1, UGCG, UHRF2, UQCRFS1, UQCRH, USF2, USP16, UTP23, UTS2, VAMP5, VAMP8, VDAC1, VDAC2, VDAC3, VOPP1, WAS, WBP11, WDR1, WDR38, WDR45, WIPF1, XRN2, YBEY, YBX3, YIPF5, YPEL3, YPEL5, ZC3H15, ZC3H7A, ZFC3H1, ZMAT2, ZNF292, ZNF331, ZNRF1, ZNRF2
